Paper: PMC2753855
Source: Rummagene, which extracts columns of genes from supplementary tables. Genes are given as human symbols even where the study used another organism, and not in the table's order.

Column: v1.xml-Table_2-Gene
Genes (15): AGER BRD2 BTNL2 C6orf47 CFB GPANK1 HLA-DOB HLA-DQB2 HLA-DRA HSPA1L MSH5 NOTCH4 PRRC2A TNXB TSBP1
